Paper: PMC7058430
Gene lists read by software from the paper's tables and supplementary files (Rummagene). Names were converted to human gene symbols, whatever the organism studied; row order is not kept.

Column: mv-v26-150.nxml--Cytokine
Caption: patients with cataracts compared with the aqueous humor of the non-myopic patients with cataracts (**Table 2**)  The expression levels of cytokines marked changes in high myopic patients with cataracts and non-myopic patients with cataracts by G-Series Human Cytokine Antibody Array 440DecorinRANKGITRPDGF RbANG-1IL-9CXCL16bIG-H3IGFBP-2IL-17BMMP-2
Genes (7): ANGPT1, CXCL16, IL17B, IL9, MMP2, TNFRSF11A, TNFRSF18
